Paper: PMC5796974
Gene lists read by software from the paper's tables and supplementary files (Rummagene). Names were converted to human gene symbols, whatever the organism studied; row order is not kept.

Column: oncotarget-09-4282-s005.xlsx-Agonist_Antagonist_GenEexp_100-Unnamed_0
Caption: clustered gene expression into PR agonist or antagonist-specific groups (Figure 3C - 3D and **Supplementary Table 4**)
Genes (81): MYH4, FGG, FSIP1, SPRR2A, CLDN8, PVALB, PGR, GNMT, RTN1, FABP9, KRTDAP, LRRC31, ATP2A1, PI3, MORN5, WDR38, MYL11, CXCL13, HBA1, SLC51B, EIF4EBP3, SPINK1, GFRA1, LIPF, LBP, MYL1, RPL36A-HNRNPH2, HBA2, HMSD, HBD, AKAP14, SYBU, GREM1, GNG8, CDHR4, CIMIP1, SPRR1B, GP2, ZBTB16, CFAP141, RERGL, SPINK13, FKBP5, GREB1, ROPN1L, CIBAR2, TCAP, FGB, CABCOCO1, DLX1, DIO2, HLA-DQB2, SPRR2E, CLEC3A, MYH2, CKM, TNNC2, PYGM, MYOZ1, MYO18A, GAGE12B, CYP2E1, DES, HBB, PAGE2B, UGT2B11, ACTA1, HAGHL, THRSP, SPRR2D, LDLRAD1, RANBP3L, SPMIP6, CSRP3, RBP2, SERPINB4, CASQ1, SCGB2A1, TNNT3, MYBPC1, MYH1

Column: oncotarget-09-4282-s005.xlsx-EC313_SERMs_top1000-Unnamed_0
Caption: clustered gene expression into PR agonist or antagonist-specific groups (Figure 3C - 3D and **Supplementary Table 4**)
Genes (964): CABCOCO1, PCDHA1, RBM24, CLEC3B, PPP1R14C, IQCJ-SCHIP1, PLK4, GJB6, SAA1, GMFG, PPP2R2C, PTN, MAGEB2, FHIT, IFT140, GIMAP2, STK17B, PSCA, GLB1L, SRPK3, DRC2, POU2F3, CYB5R2, CACNA1H, GLT8D2, SHROOM1, FKBP5, CFAP119, LCN2, ZNF264, KBTBD3, ODAD3, LGALS7B, CLIC6, ROBO2, SYP, ULBP3, REEP1, STMN3, CX3CL1, RNF223, LRWD1, SLC46A1, CALB2, PROS1, ITGB2, BCAS1, FSIP1, MAP6D1, DNAAF11, INKA1, TINAGL1, TSNAXIP1, OAS1, TGFBI, PKP1, SCIN, ACTC1, LAMP3, ERLN, UBA7, ZNF440, NIPAL4, PRICKLE4, OAF, DAPL1, GPC4, SLC12A2, ANXA8, HDAC11, PPP1R3C, HTRA1, EME2, SOCS3, DUSP15, CC2D2A, MUCL1, LOXL3, SPMIP5, TNNC2, HP, MRC2, UPK2, GGACT, MSX2, KIRREL1, ADAMTS15, TM4SF1, SAMD4B, COL4A5, ITGA2B, EZHIP, SERPINB3, PKIA, XAGE3, MYL5, LBP, ADM2, TRIB2, FMO4, SPHK1, LRRC56, CDKN1C, TNNC1, AFF1, AKAP14, IL4R, LRRN1, FABP4, CA3, DSG3, FMO3, NPHP1, CLIP2, PLAU, PARP8, SEL1L3, GDF15, TMEM67, C10orf95, ACOX2, IQCH, RSAD2, LIPF, HBA1, ACTN2, DYNLRB2, CELSR2, FGFR4, NME5, SERHL2, ARMC2, TNFAIP3, GNA15, WDR38, CLPSL1, IL6ST, HDAC9, RGS4, EFHB, ZBBX, ADGRL2, EFCAB12, CFAP157, AQP1, EFNB2, CCDC191, MYEOV, EGLN3, CFAP69, PEDS1, PLPPR3, IFI44L, XAF1, ZNF500, CYP4Z1, CILP, IFFO2, KLK10, PRNP, FTHL17, TNC, H2BC15, TIPE1, PRLR, MAB21L4, SLC51B, IGF2BP2, CCDC74B, LPL, MS4A7, TRIM21, CCDC78, LGALS9, PLAT, ABI3BP, DNAAF1, GK, PROSER3, PALM2AKAP2, DRC10, CASP1, FAM47E, CLCA2, SLC16A1, WDR54, TNS3, NCALD, FANK1, CCDC9B, KRT6A, BBOX1, LGALS3BP, GBP2, PTPN6, RTN1, HYDIN, LAT2, TP53INP1, ATF7IP2, CNN1, COL14A1, RIBC2, VGLL1, GBP1, AGR2, ENDOD1, RIBC1, ANG, CDAN1, RYR1, VCX2, H2AC17, SYBU, NFE2L3, TPPP3, NTS, CCP110, SBSN, DES, RSPH4A, CCDC82, SERPINE1, ICAM1, ITGB4, MYL1, CPVL, RARA, SNRPN, PPM1J, INTU, CCDC138, DEFB1, EAF2, CD70, ITGA5, LRRC31, IFITM3, C1QTNF5, SULF2, HBD, MVP, CEP41, CFB, MYH1, CPM, NEK11, ATP2A1, CHST11, DNAI1, F2R, IREB2, FAM25A, MZB1, ESPN, DST, GCOM1, RPS6KA2, PLEKHS1, CHI3L1, CCL5, OBP2B, CORO1A, FST, SP6, CFAP90, CMPK2, OSMR, MYH4, GNGT2, CA9, COXFA4L3, PLXNA1, DNAJB13, ABCC3, GPR157, CNTD1, KRT6B, HEATR5A, KLK8, SLC38A7, SERPINA5, HCLS1, PAGE4, FGF12, CD109, ESR1, EPSTI1, ANKRD42, DSE, IFIT5, DENND2A, TNK1, TRIM38, ITGA6, TMPRSS11E, PXK, DUSP7, PLEKHF1, CLXN, STIMATE-MUSTN1, LAMB3, IFIH1, HELZ2, AKR1C2, VCX, MFGE8, EPHA2, COL11A1, PVALB, SPEG, NOTCH1, KRT17, PAGE1, KRT16, TBC1D3B, PGR, RGS5, IRF8, COL16A1, CCDC60, STING1, LCP1, EML1, COL8A2, PROCR, GPRC5B, CDC14A, GAL, SSX4, RHOH, LIPT2, CYGB, PDE4B, SERPINA6, LGALS7, DNAAF4, PPIL6, LRIG3, ELN, PPP1R1B, DEPDC5, TMEM190, LRRC73, SPEF2, SLIT3, THBS4, LAMA3, SPAG1, CES1, OLFML2B, IQCC, EFHC2, SOHLH2, CPXM2, MDFI, FAM184A, RAMP1, SOWAHC, CDC20B, SH3PXD2B, TNNT3, MRAP, TMEM231, SYTL3, DNAAF3, SERPINB5, CEACAM6, FRAT1, PLAAT4, TCF7, TMEM38A, CREB3L1, PGAM2, SCGB2A2, MMP3, MYRFL, KCTD7, IFI16, CIBAR2, UBXN11, GAB2, ENC1, CAPZA2, OLFM1, CCDC74A, MYL11, ECHDC1, DRC12, GSTP1, CDC42EP3, SAPCD1, CAPSL, TMEM45A, MAGEC2, PREX1, ACTA1, LRRC49, CHST7, FAM110C, SAXO2, LRMDA, CLCN4, TNNI2, TGIF2-RAB5IF, PAMR1, MARK1, COL7A1, MMP1, IFI30, COXFA4L2, ENKUR, FBLN1, POLH, AFDN, ZFAND4, ARHGEF4, BMPR1B, CIMAP3, CXCL10, SEMA4B, PPM1K, CTSO, CDH3, PALMD, LRRC69, MSMB, ARID5A, EPHB2, PCDHGC3, ADARB1, MFAP4, CLMP, MMD, AMZ1, TCF7L2, IL17RB, IVL, MAFF, MTM1, HLA-DMB, KCNK2, CFAP221, SOX9, FOS, CFAP141, MLKL, IGFBP6, ACSL1, MORN5, SPDYA, NDRG1, PNMT, NPAS2, PDE2A, GAS2L3, PLAUR, P2RY6, TANC2, PDP1, C21orf58, OSBPL10, C5AR2, PIERCE1, S100A2, RNF43, FGF7, SFXN2, SPRR1A, MAGEA10, EGFR, CAV1, CSTA, GLYATL1, TNNI1, ANKRD44, KCNK15, TCL1B, ETS2, HOATZ, AREG, CCDC40, CALML4, GLYATL2, RAP1GAP, DNAJC18, CFAP126, GAGE12B, SAA2, RBKS, E2F7, DPT, TEKT2, FABP6, PGM2L1, PGF, CARD16, LMO3, BARX2, BCL2L2-PABPN1, ZMYND10, CD36, CBFA2T3, HAGHL, LRTOMT, SRGN, PHLDA1, ERAP2, MX1, TTC39A, PI15, IDUA, RHCG, LRRC46, INPP4B, BATF2, NEK10, PTGER3, IGFBPL1, SPRR1B, EPDR1, UGT2B11, RTP4, NLRC5, SCUBE2, MAPK15, CEACAM1, IFT56, VCY, GJA1, RPGR, WDR31, NELL2, CAPN15, DNAI7, SIPA1L2, APOC1, DCBLD2, MC1R, CAPS2, LIPE, CDHR4, STXBP6, SLC7A7, ACKR3, SIPA1L3, PRR29, C20orf96, GOLGA8B, UBD, H3C8, TFAP2B, ZNF682, EXOC6, LOX, MMP14, ITGBL1, TCF4, SYT8, TPRG1, SGK3, SLC27A3, C2orf81, TNFSF10, SLC4A7, VCX3A, TEKT1, PYGM, MYO15B, TES, GNAI1, ABHD6, CFAP45, MYOZ1, C3, SOX2, DRC3, SSX4B, AZGP1, TRIM22, H4C12, CEP19, CHURC1-FNTB, SNTN, FJX1, KLHDC9, LTF, LAMC2, SEMA7A, TSPAN19, CTSL, FBXO36, SNAI2, MPP7, IGF1R, IL15, MLLT10, MYL4, ICAM2, KLK5, ANKMY1, ERVMER34-1, ATP10A, MREG, SAMD15, ALS2CL, CADM1, MMP10, SPMIP6, HBEGF, HMCN1, KLK11, IFT54, ODF2L, ARHGEF28, KRT14, SPA17, ITGA2, KCNG1, SPINK13, PPP3CC, FMN1, MYB, EFHC1, RBP7, GLIPR1, SAXO6, GAS7, S100A9, MYBPC1, FOXJ1, KCTD12, CFAP300, TMC5, S100A14, ADAMTS2, SLC37A2, ALDH1A1, SLURP1, ANKRD23, HLA-DQB2, PHLDA2, BMP7, PGPEP1, LOXL2, H4C11, EIF4ENIF1, RIGI, TTC21A, CDCP1, RBP2, SUSD2, CRISP3, IFIT3, OLFM2, TJP1, KLF5, MST1, BTN3A3, MYH2, FAM187A, PHLDB2, MORN3, CTSC, TCAP, TSPOAP1, TP53AIP1, EFNB1, RERGL, ENG, SRPX, P3H1, DDX60L, SYT5, HLA-DQA2, VEGFC, LIAT1, B4GALNT3, GJB2, CALD1, ROPN1L, CFAP263, CFAP276, SPP1, C4A, MMP17, COX7B2, HSD17B2, APOL1, SCGB2A1, ENO4, NKAIN1, ADM, ANXA9, CA5B, CEP126, KRT23, NSG1, MCIDAS, STMND1, FGD3, TULP3, MAGEA4, FHL1, CCDC170, GTSF1, CAPN8, GJB3, FAIM2, LTBP2, CITED1, NMI, DGAT2, CCNO, TMEM64, RAPGEFL1, ACBD7, IL2RG, PKD1, SOWAHA, CEP76, APOL2, DOCK6, MMP13, IGF2R, SPEF1, TCP11L2, PLAC8, ARL6, CEP120, RABGEF1, FNDC4, LCA5L, TRIM29, AGBL2, CXCL12, MFAP2, TEF, ISM1, CIMIP2B, FGG, NKX3-1, AK9, CRYM, DENND6B, CPA4, DLX3, GNG11, ZNF689, MIA, NRP1, C1S, DGKQ, DOC2A, FSCN1, ARMC3, HLA-DQA1, ETV5, AKR7A3, IFIT2, CASQ1, PER1, STON2, VAMP5, ARMC9, YIPF4, ANGPTL4, ARL4C, KSR1, CPED1, GPR87, COL5A1, MX2, MT1E, F2RL1, NAMPT, HBA2, TGM2, CP, ITGB6, OAS3, ZDHHC1, SACK1A, IQCK, TNS4, MT1B, COL17A1, KIF3A, BCL2A1, AP1S3, SFN, CAVIN1, CCK, PI3, MYBL1, CDHR3, IER3, SLPI, OBSCN, NTN4, KLK6, RIN1, LBH, FAT2, GPX1, HLA-DPA1, CXCL1, GJB5, ETV7, CCL21, NNMT, MAMDC2, SPRY1, IL15RA, CIMIP1, CFAP73, IGF1, FGFBP3, TMTC1, ZNF462, LAD1, TENM2, VCX3B, MRPL30, CCNJL, KRABD1, CNOT6L, EPGN, SPACA9, PARP14, H3C6, SPINK8, FRMD6, TP63, AMOTL1, DRC9, ADRA2C, LRRIQ1, AK7, GOLGA8A, HEPHL1, GP2, ULK4, SHFL, L1CAM, RPS6KL1, INPP5E, ARTN, TIMP3, KRT6C, HPR, CFAP144, KATNAL2, FAP, VCY1B, OAS2, HBB, S100A8, SECTM1, CKM, IFI44, TMEM40, AK8, PIM2, PRR11, BEX4, SLC2A9, CDK20, CIMAP1B, IFT172, FERMT1, ZDHHC23, AGR3, ETS1, GNMT, OSCP1, MAPT, SAXO4, RIIAD1, GNG8, CAPS, THY1, DNAAF19, B3GNT3, FAM81B, MEGF8, ANXA8L1, ALDH3B1, PADI2, PTHLH, NGFR, HMGCS2, S100A7, RNASE7, ACKR2, SERPINE2, MPP1, IFITM1, SERPINA1, CCDC157, PIH1D2, GFRA1, C4B, RESF1, SPINK4, OASL, CD40, CLEC3A, BFSP2, DENND3, HGD, ZC2HC1C, LDHB, LIMD2, ANKH, SSX1, CCDC121, RAC2, ZNF567, SIRPA, IFNAR2, GREB1, BBOF1, GASK1B, FOSL1, TYMP, LRRC23, SLC6A15, STPG1, JAG1, ALDH1A2, IL32, BAIAP3, NEB, IFIT1, CDH13, PCDHGA10, STOX1, RHEBL1, KRT5, CITED4, DDX60, DRC8, PMAIP1, LDLRAD4, RSPH1, CPNE7, ZNF516, DNAJC12, AKNA, KRT75, POTEI, RTEL1, SUSD3, CFAP95, MORN1, DCBLD1, S100A7A, CALML3, KNL1, HLA-DRA, CA12, CCL20, ITGA3

Column: oncotarget-09-4282-s004.xlsx-Top1k_differentialgene_PRAvsPRB-Unnamed_0
Caption: expressing PRA or PRB clustered gene expression into PR isoform-specific groups (Figure 1D and **Supplementary Table 3**)
Genes (962): PLCG1, NEBL, OAS3, MUC1, FKBP11, MAGEA1, MED12, ATP2A3, DNHD1, RAB29, DEGS2, NEDD4L, TBC1D2, EPB41, PLEKHA2, GNPTAB, TRIP6, PGCKA1, IER3, GNMT, CRYBG2, WFDC2, PRPS1, KIFC2, ASCL2, PPP2R2C, C12orf75, COBL, GNA12, RDH16, DIPK2A, ACSL1, ZNF91, ZNF354A, CES1, TPM2, PARP12, GLA, DHRS4, ATAD3C, ADORA2A, PYGL, CFB, FAM162A, BNIP3, COA7, SLC52A3, DLG4, EFHD1, TTC39B, ACAP1, WWC2, TMEM44, ANO6, STXBP1, CYREN, CDADC1, TK2, LPIN1, CEBPA, GSTP1, NUP153, CAPZA2, PPM1F, AK4, BCL3, WDR27, PIK3IP1, CPVL, FHL3, FN3KRP, MRPS17, ACAP2, SAPCD1, MARVELD3, GOLPH3, ACTA2, UBE3C, SLC7A8, ACO1, SLC22A23, MTUS1, PRKAB2, STAT1, LGALS3BP, CYSRT1, CAMSAP1, C1orf115, CPPED1, PIK3R2, CDH10, PMEPA1, NAP1L4, SGSH, COL11A2, ACSM3, TSC22D3, RHBDF2, DHRS2, ST6GALNAC6, BRSK1, C19orf33, TREX1, TLE1, H4C8, PEA15, ITGA2B, TAGLN, TMEM43, SLC12A8, TGIF1, TMPRSS4, WNT10B, KLF4, SLC39A14, RAPGEF2, SNAPC1, TSLIG3A, TACC1, MPHOSPH10, BHLHE40, LRP10, AQP3, EPOR, IFI6, C3orf52, DGAT1, ANGPTL4, SLC2A10, MXI1, BIRC3, MICAL3, MROH6, L3HYPDH, PLEKHG2, ARRB1, NEURL1B, PHF8, LTBP1, ANKZF1, ARTN, TSNARE1, ACSF2, CAPRIN2, TCIRG1, ZNRF1, NUDT14, CTNNBIP1, CYP4Z1, ZSCAN1, SUN2, DAGLA, L2HGDH, PRR15L, GGA2, NDRG1, PRSS27, PLXNB3, LAP3, TMEM67, ATP7B, ARHGDIG, ARL16, CLSPN, NR4A1, NREP, RAP1GAP2, P4HA2, CACNG4, KPNA3, GRB10, TMEM210, SLC12A7, CCDC9B, ANKRD6, GPR137B, SQLE, WNT9A, ACER3, LIPT2, NEDD9, MLLT10, GADD45A, SCML1, RCAN1, MMP15, P2RY2, SP110, CRYAB, SPATA33, MRTFA, HDAC11, ATAD2, FAM228B, YJEFN3, CLPSL1, WTIP, VPS18, TXNDC16, ANKRD37, CAPN2, IL20RA, CBX4, RARA, TOX4, ADCK5, IL6ST, RAD51, PER1, EPDR1, PYCR1, MPC2, SLC31A2, NAPRT, ITGB4, CIART, CCN1, GABARAPL1, NEK6, ZNF562, B3GNT3, MYO10, NXPH4, TMEM179, UACA, ZNF737, HPCAL1, CA12, STK3, SLC37A3, TSPYL4, PLSCR1, FAM43A, TMTC1, TBC1D8, S1PR5, ST3GAL1, DTD2, MCM10, VDR, CHKA, UTRN, SNN, LRRN1, SLC40A1, THTPA, LCN12, FADS3, MAFB, SHQ1, RAB11FIP1, SLC27A3, PIP4P1, RIBC1, ADAM9, RP2, RGS14, DYNC2H1, PCDHGC3, SCCPDH, PLS3, PCOLCE, HDAC5, SP6, ADISSP, DPY19L1, MDP1, TUSC1, IRF9, MGLL, TJP3, NET1, ZNF138, ZNF485, PHLDB3, KCTD2, SLPI, GREB1L, NCKAP5L, RAD51B, RTN4RL2, SERHL2, MSX2, ARL4D, PURB, PSMB9, PPP4R1, PLOD2, AKAP13, BNIP3L, PHF21A, KRT222, MICALL1, CYP27A1, CRAT, ITPKB, ADCY9, FKBP5, XPR1, VAV2, SAMHD1, ARMCX2, TMEM74B, TEX2, HSD17B1, EPHB6, RYR1, CHRNB1, WNK4, ATG16L2, CASP4, ATL2, NOXA1, ADM, DPH3, GPRC5A, ATP8B1, CAPN7, TTC39A, ZNF106, FOXP4, NAB2, TMEM63C, FIBCD1, MTRR, VIPR1, ORAI2, MSRB1, FERMT2, FAH, IMPDH1, TATDN2, GDAP1, FIGNL1, FOXK2, RPTOR, ERLIN1, MTURN, NINJ1, EXOC6, CROT, MZF1, DEGS1, ZNF613, ABHD4, AP5M1, CEBPG, PTPRJ, MAP3K12, SLC11A2, NUP205, METTL3, MTMR12, UBE2L6, TIPARP, BTG2, WDR41, FADS1, ARMC7, PSORS1C2, AOPEP, LANCL2, BMP7, INPP5J, FCHSD2, PLXNA1, MAPK1, GDPD5, ITSN1, DBF4, ZNF175, PIAS2, SRD5A1, HK2, SLC41A2, S100A1, CTPS2, TRIM14, PDSS2, COG5, B4GALNT4, PRMT5, PSCA, MAGEA11, STAT3, MSH6, RFFL, SLC39A8, RGS11, SOD3, AHNAK, VMO1, FJX1, NFKBIA, TBC1D20, BUB1B, PYGB, CRYM, KLHL7, RTF1, SNTB2, SYTL1, CPD, IL17RE, SCX, ENG, PABPC1L, ADAR, ZNF649, SNX24, LRATD2, COL20A1, PIK3C2A, APOL2, SH3BP5, SMIM22, HCAR1, PACSIN1, ANKRD28, MYO15B, OXNAD1, QDPR, CRIM1, CPM, OSGEP, SPAG4, ISOC1, FAM107B, OSGIN1, BAHD1, HECTD3, PLIN3, PRSS23, SUPT16H, TRNP1, STOM, SLC26A11, TBC1D30, MUC20, SLC25A25, HILPDA, IFITM3, MAN1A1, RNF8, PXDN, SECTM1, IRF7, EPHB4, VWA1, PIAS3, PTPN14, PPL, HAGHL, SH2D4A, LAMA3, JADE2, LMO7, CCM2, S1PR3, RNF103, CD99L2, SAP25, ERG28, PRR3, PLXND1, RHOBTB1, STAT5A, HLA-DRA, PXMP4, HIRA, PFKFB4, FECH, EFEMP2, SCARA3, BLVRA, INHBB, RAPGEF1, ATP1B1, CMTM7, NIPAL3, PLLP, BATF, CTSH, BCL6, IL4R, ELOVL5, SLC43A1, BCR, MICB, ANKRD13B, PHETA1, GBE1, PMEL, ABCF2, CPQ, GSR, SLC25A16, FXYD5, NDST1, FCGRT, UGDH, KRT80, IRF2BPL, ZNF689, EHD4, GSDMB, KATNAL2, MEGF8, EIF2AK2, CASKIN2, TNFRSF21, TTLL12, OTULIN, UPK3B, EHF, GDPD3, BNIPL, G2E3, SCRIB, CEBPD, MPP3, MOCS1, ATP6V1C2, ALS2CL, OLFM1, ASB1, TMEM268, PIM2, PCYT2, CFAP20, FZD2, EXTL3, HMGB3, KDM3A, SIGIRR, RNF31, PTGES, SLC6A6, UPK2, PSMB5, IFITM1, CCNB1IP1, SLC15A3, SPRED2, AP2A2, ID2, STXBP6, TOR1AIP2, PEX39, GALK1, SYNJ1, DDIT4, PSPH, AUTS2, TRIM35, RDH10, SLC43A2, PACSIN2, RCAN3, CARD10, INTS6, METTL6, ZNRF2, TOP1MT, HACD1, CSRNP1, CCDC85C, PEX1, ELF5, GCLC, WNK1, IFITM2, LMBR1L, CAB39, NUPR1, SMPDL3A, YTHDF1, HACL1, SPTBN2, PSME1, PAWR, ST6GALNAC2, SERINC5, DLG5, TENT5B, INSIG2, AFMID, OGG1, B4GALT5, PAGE4, SOAT1, RECQL4, CBS, PPIF, ATP1A1, ST3GAL4, FAM222A, KIAA0040, PPP1R14C, SLC1A6, ODF2L, EPHB3, HYAL1, RPS6KA1, NCAM2, PPP1R37, CRLF1, H2AC7, PABPC3, OAS1, VPS9D1, PIP4K2A, ADNP2, RHOBTB2, KREMEN1, SIX1, CDAN1, SFXN3, BBS1, TRIB3, CLPSL2, PPM1J, PNMT, ATG16L1, EBAG9, PKIB, PLEKHF1, RRAGC, KDM4B, AMIGO3, GPSM2, CYTH1, KCNG1, TCL1B, KCNC3, ITGA5, SOHLH2, SLC39A4, PATJ, LDLRAP1, CNN3, ZC3HAV1, PISD, CAPN8, SNRPN, CERS4, VAV3, GLCE, TSPAN33, PNCK, PIAS1, RNF213, RBM28, EPB41L4B, POC5, DPYSL2, COPRS, CLMN, HLA-DPA1, PADI3, IFI27, TADA2B, ARMCX6, LZTS3, USP36, ID3, SLC38A12, E2F3, RTN4RL1, AP3S2, BCAR1, ST6GAL1, ZNF707, CALY, SEC23A, CORO2A, SLC46A3, GRIN1, HSPB8, ELF3, IFT25, ACER1, SCNN1B, TAOK3, NCEH1, SLC22A5, TSPAN12, TCF7, GAL, HOMER1, KLHDC10, LACTB, CCNG2, TCEAL1, TMEM45B, KANK3, RRM2B, S100P, PTPRK, AZGP1, CBX2, MCF2L, SEC14L1, ZNF552, HOGA1, FAR1, DNAAF19, TNFRSF10A, ATP2A1, IFI35, PCP4L1, AMD1, SAMD4B, CA11, FUT8, PAQR6, ARHGEF37, KRT18, RIDA, BMAL1, MED30, TBL1X, TM9SF1, NDUFAF4, SEC14L2, FAM229A, MRAS, SPNS2, CCDC32, DTX2, PIP, BOC, MXRA7, SLC26A6, CBLL1, ACTN1, GRB7, TMCC1, ATF3, TMEM164, PPP1R16A, ZNF579, MAPRE3, SSPN, POLE2, BTG1, GGTLC2, CADM1, RELL1, EPB41L3, MTRF1, LMCD1, SLC43A3, FOXH1, SCUBE2, NFATC4, AVPI1, ACSS1, RAB26, NUDT17, ZC3HAV1L, LMO4, OPLAH, RPL36A-HNRNPH2, ARHGAP11B, ZNF142, MX1, MLLT3, PLBD1, MYADM, PSPN, COL18A1, MORC4, BARX2, TNFRSF10B, CST6, ANXA6, DOK4, TNFRSF25, TPMT, VEGFA, GPD1L, PRR11, ETNK2, CLDN15, FZD1, PPM1H, FAM53B, MT2A, EPPK1, GPR143, ECE1, ZFTRAF1, PUS7, KIAA0513, BICDL1, NTN1, LRRC28, ESCO2, PPP3CC, AOC1, PHLPP2, SOWAHA, MALT1, SMKR1, COPZ2, TRNT1, DNAAF2, PLIN2, TBC1D16, HOMER2, EP400, SLC7A5, WLS, RIN1, SYNGR3, PRRT3, CDC25A, FOXA1, STK24, NPW, TRIP13, GINS2, SHB, ABAT, TNFAIP2, PGR, B4GALNT1, HIF1A, HELZ2, FAM20C, FANCM, SEMA3C, FLT3LG, TMOD3, SLC25A18, GOT1, ACOX1, LYPD3, STC2, ROBO1, ALDOC, CALD1, SLC41A1, ACER2, CDKN1A, ADD3, NAMPT, PLEKHG6, FGFR1, SOD2, SHC2, NRBP2, ZNF432, RNF185, GPATCH3, TNNT2, PPP2CB, TNPO3, PTDSS1, AP1AR, SGO1, IVD, PSME2, JDP2, CERK, C11orf52, ZNF776, SIRAL1, LARGE2, FANCF, HES1, CASTOR1, C1QL1, DHX58, TTC7B, KLK2, GCC1, EIF4E1B, CRABP1, ABHD3, STK38L, HSD11B2, ARHGAP35, ZBED5, GOLT1A, TCF12, RAPGEFL1, CFL2, AEN, SH3BGR, LAMB3, GRAMD2A, STAT5B, SMC5, ARVCF, VCL, ABCA5, PGPEP1, PDXK, PLEKHB1, DAB2IP, CMBL, HAUS6, RALGPS2, JUN, C9orf152, RGMA, CHD8, MYO1E, LPCAT4, DOCK6, CABLES1, ZNF239, CDC50B, IRF2BP2, ANKRD27, P4HA1, TRIM21, SPICE1, ZDHHC14, CITED4, GMPR, MATN2, JAG2, CYB5R2, HAUS2, LAMA5, PHETA2, TJP1, ID1, BIK, QKI, ADGRA2, RRP1B, FAM110C, DOP1B, MT1X, SPTLC3, STAT6, PARP9, RHOB, MBD2, AP3B2, NTAQ1, CPE, CAPN13, SGMS1, BMF, PGGHG, NOTCH2, SOX18, CREB3L2, PDK1, PCBP4, RBPMS2, CDIN1, GREB1, DST, ITM2C, UBE2D4, MDK

Column: oncotarget-09-4282-s004.xlsx-PR_Isoforms_Patient_Tumors_Top1-Tumor_ID_in_paper
Caption: expressing PRA or PRB clustered gene expression into PR isoform-specific groups (Figure 1D and **Supplementary Table 3**)
Genes (977): LAMB1, TAGLN2, RPS20, CDC50A, CAPN2, CERS2, MDM4, AFF3, PRPF8, DYNC1H1, ZNF92, FAT1, MAP1B, DST, KCNE4, SELENOI, FNDC3B, SCARB2, TRIQK, BTG2, TNKS2, RPL11, LCP1, RPLP0, ACTG1, RPL31, CYP1B1, SYCP2, ZNF664, NBPF10, FAM91A1, FAR1, CEMIP2, BRWD1, SERPINA3, C6orf62, MYH11, MUC5B, CFL1, NUCKS1, SGK3, H4C14, CSNK1A1, APLP2, SULF2, SPINT2, G3BP2, HECTD1, MBNL1, GLG1, SPARC, LAMA3, UBQLN1, ZFYVE16, CTNND1, HSP90B1, DDX6, MACF1, ZNF24, VPS13A, BIRC6, REPS2, ATP1B1, KLHL24, ADIPOR2, HNRNPK, MATR3, SDC1, PDIA3, RPL8, PARP14, PGR, TRAM1, MCL1, NRP1, ITPR1, PBX1, EFR3A, SEC61A1, PDIA4, NUFIP2, KCTD3, PTGFRN, PTP4A1, UBE2K, AMFR, TMEM87A, PDLIM5, CYP51A1, C1R, RAD21, GCC2, EIF4A2, COPA, PDK4, EIF3E, NBR1, TXNIP, SERP1, COL12A1, PCNX1, HUWE1, LRP2, NPEPPS, ATOSA, COL10A1, TASOR2, ASPH, ACSL3, HDLBP, SON, EPPK1, ADAM15, SCD, TOP2A, PIK3R3, CYP4X1, VAPA, IRF2BP2, FNDC3A, SORL1, CD46, PRRX1, SEC16A, CREB3L2, HBP1, RGS1, MED13L, DNAH5, APBB2, CFB, TSC22D1, TMED2, PTEN, NIN, CAST, ZNF91, AZGP1, STEAP4, FBXL3, PRRC2A, RUNX1, ARHGAP32, ZBTB41, NEBL, FOXO3, JUP, CMYA5, PDGFRA, PRKACB, MSN, FAM20B, SLC7A2, SRSF5, PTPRK, RPS9, ANTXR1, ARFGEF1, JCHAIN, ARFGEF2, SPTBN1, RPS3, CXCL9, RPL41, NF1, PIK3C2A, CALM1, LDLRAD4, CLASP2, VIM, KDM5A, ERBB4, HMCN1, CCT8, RPS24, ZKSCAN1, SEL1L, PLK2, PTPN1, UBR5, MIB1, TMEM123, LUM, A2M, FEM1B, ATP13A3, TPM4, ZNF217, LURAP1L, PCMTD1, UBA1, ANKRD28, PERP, MGAT4A, SCRN1, COL1A2, LRPPRC, SF3B1, SYNE2, DICER1, KIF13B, COL5A1, NAT1, PRKDC, TPM3, SUB1, TNC, PTMA, IFI44L, RPS29, LTBP2, ZMYM2, CAND1, JAG1, MARCKS, IGFBP2, CTSD, TPD52, PTPRC, SQSTM1, PDXDC1, SET, TMEM106B, AHNAK, FTL, H2AC6, CAPZA2, DHX15, CLSTN2, SLC12A2, AEBP1, TANC2, INPP4B, CXCL14, PTPRT, RPS6, VTCN1, ZFX, SGPL1, AKAP13, HLA-DPA1, LAPTM4B, SMG1, MMP14, PKM, PLEC, NEDD4L, SCAF11, HP1BP3, FTH1, FBN1, BSG, TFF1, HNRNPA2B1, CANX, EIF3L, NIBAN1, EFEMP1, COL1A1, RPN1, MYO5C, ELF3, HSP90AB1, RHOBTB3, ARF6, PPM1A, EGR1, C1orf21, RLIM, KRT18, ARL6IP5, IQGAP2, ANKRD50, EEF1A1, IGFBP4, AHNAK2, ITGB6, MLPH, HLA-B, MRTFB, SUCO, EIF3CL, STAT3, NEDD9, PARP1, NEK10, SETX, DPYSL3, SETD7, IL13RA1, CCDC80, NHERF1, CTNNA1, ACBD3, ENAH, SYTL2, WASHC5, CRIM1, EVL, RNF213, PTPN13, RPS8, CLIC4, RPL10, RPRD1A, GLCE, RNF144B, MAGED2, USP9X, FNBP1L, ATP1A1, KLF6, SERPINE1, ITM2B, GREB1, PSD3, IL6ST, AGR2, ENPP1, RAB31, USP32, AFF4, LAMA5, H2BC21, DENND4C, VCAN, PRRC2C, DUSP16, PFKFB3, ABCA3, UGDH, TMED7, ARRDC3, RTN3, LGALS3BP, ITPRIPL2, GFRA1, DMXL1, NFIB, SPARCL1, NKTR, APOL6, IGFBP7, ZNF552, VEGFA, PSAP, B2M, SORT1, RPL37, GALNT7, ESR1, AP2B1, LAMP2, AFF1, LAMA2, TUBA1B, KITLG, SPP1, HLA-A, ARPP19, GOLGA4, NOTCH2, CFH, HSPD1, SELENOT, SULF1, TGFBR2, COL6A1, GALNT6, HSPA1A, PRSS23, RBBP8, DHRS2, KPNB1, RPL23, FLNB, ANKRD30A, COL4A2, CD44, WNT5A, NBN, THBS1, CERS6, SRP9, COL4A5, BPTF, DDX17, ZNF264, SVEP1, APP, RPL18, PTP4A2, PTGER3, ACTN1, DDB1, TFF3, H1-3, SOD2, CALM2, OAT, TM9SF2, SHROOM3, MED13, LIMA1, NDST1, TUBB, ZNF33A, MAL2, LAMB2, CLMN, HLA-DRB1, EEF2, BLTP1, MCCC2, MGA, GSTM3, EMP2, GNAS, PXDN, KCTD12, CNN3, ZNF587, IGF2R, ATP2A2, FASN, GSPT1, PEG10, MYL6, EDEM3, C4A, PGK1, VIRMA, RPL24, OSBPL8, ZBTB10, XRCC5, CYBRD1, VWF, RHOA, SASH1, SLC40A1, TNFSF10, ERBIN, CCN1, MAGI3, TCIM, SLC19A2, MUC1, USP34, RICTOR, MX1, MTDH, CNOT6L, CDH11, LRP1, KIF5B, RPL10A, FZD4, SPON1, NFKBIZ, SLC44A1, ZNF117, ABCA12, PHF3, PIK3R1, BHLHE40, NRIP1, CD164, WDR74, TNS1, DSP, PPM1H, TMBIM6, ADCY1, IQGAP1, NRIP3, MTUS1, CD59, OAS3, GP2, TM9SF3, TM4SF1, JUN, PRKAR1A, HLA-DQA1, SAMD9L, RPL4, CDV3, HSPA8, BCL2, ARHGEF12, DCN, KRT19, ATP2B4, ALCAM, SYNPO2, GSN, CPEB4, PLEKHF2, RGS5, TNS3, F13A1, TACC1, EIF4B, AHR, YWHAB, GAPDH, UBE2D3, PANK3, MYO6, SLFN5, ARNT2, DHCR24, SYDE2, DCPH1, TCF4, OGT, HLA-E, ADAM9, VCPIP1, CLU, ZC3H11A, NR1D2, TPR, SLC39A9, PSMD2, FKBP4, DYNC2H1, PDE4DIP, ZBTB18, ARL6IP1, GPD2, LAMA4, RPS18, SPCS3, EHF, CA12, LYZ, RPL15, EPRS1, NCOA4, IARS2, HIPK3, UTRN, DAG1, ITGB5, RPS11, FCGBP, LDHA, RPS12, C1S, MXRA5, CALD1, FRS2, LPGAT1, ERBB3, STEAP2, IGF1R, SCUBE2, SLC4A7, COL4A1, ATXN1, ACTN4, VPS13B, BCLAF1, CTNNB1, MAPKAPK2, ADAR, CSE1L, HLA-DRA, PDGFRB, CHD2, P4HB, ATP5F1A, HNRNPU, TMEM33, TGFBR1, STAG2, HIPK2, NACA, ARFGEF3, PLXNB2, BUB3, GANAB, RALGPS2, TNPO1, ANXA2, HTRA1, PLS3, FSTL1, CCNI, EZR, MYLK, CELSR1, BMI1, TPT1, ECPAS, AZIN1, APOD, ATAD2, NCOA3, SPOPL, HNRNPC, COPB1, UBB, PTPN11, ZNF107, CMTM6, MGP, LONRF2, ITGB1, C3, WDR26, SLC38A1, GDI2, BZW1, RPL22, RIN2, NFIA, SH3PXD2A, MYO5B, TFRC, PRKAA1, DSG2, MKLN1, TMSB10, RPS4X, HSPA9, YWHAZ, HLA-C, TAX1BP1, ABCD3, VAV3, GNG12, BMPR1B, RPL30, RNF19A, THBS2, SFRP2, KMT2C, DLG5, RBM47, ITGA6, CAPRIN1, NTN4, ARHGAP29, GFPT1, CALR, TIMP3, ARHGAP35, RPL19, LONP2, ASB13, TTN, ANXA1, RPL35A, XBP1, LTN1, NET1, TRPS1, CADPS2, ELP2, LMAN1, HSPH1, CUL5, OAS2, RPL12, LENG8, COX6C, HEG1, ATP5F1B, HIGD1A, CDC42, SMAD5, TSPAN13, KIAA0040, ZBTB44, MRPS30, RPS10, ZNF148, ELOVL5, HSPG2, PURB, RESF1, TBC1D9, TASOR, DOP1B, FOS, TMF1, EIF3H, ADH1B, MYH9, MIA3, UBC, MEGF9, VMP1, ABHD2, MAPT, NPY1R, LIMCH1, RPL32, PTBP3, DDX5, MYCBP2, ZFP36L2, GATA3, CELSR2, B4GALT1, ATM, WWP1, RALGAPB, CCND1, SMCHD1, HERC1, CTSK, PREX1, IGFBP5, PCYOX1, FN1, FZD6, BGN, MYOF, CD24, LRBA, CSDE1, ALDOA, GJA1, XPO1, RPS27A, YAP1, CLIC6, GLUL, RPL3, SPTAN1, CP, RPS14, COL6A3, GRHL2, COL5A2, ITPR2, PTGES3, TEAD1, RABEP1, ARID5B, BACH1, CPD, ELL2, PDCD6IP, CD81, RPS5, FBLN1, DENND1B, ZFP36L1, PHIP, COL3A1, PAPOLA, HSPA5, SLC39A6, RPS3A, PPP1CB, RPS17, RPL13A, SRRM2, RAB11FIP1, PARD6B, CD109, ATP6V1G1, VPS13D, AFDN, DUSP1, JAK1, SMARCA1, POLR2B, CPT1A, CLEC3A, AKAP9, RRM2B, COPB2, MRC2, RBBP4, DPYSL2, GMFB, FARP1, EIF4G1, COL15A1, NPM1, RPL26, ARHGDIB, GLA, CTSB, EEF1G, PDS5A, GUCY1A1, TTC3, TMEM59, ZNF652, ACADSB, EIF4G2, RPL5, TIMP2, MAP3K1, PATJ, TBX3, CLTC, TNXB, KTN1, PLAT, NPNT, RPL13, FRMD6, CCDC117, OXR1, MAP4K4, AGR3, EMP1, SH3BGRL, TENT5C, UBR4, DDX3X, FOSB, LMNA, CD9, POSTN, SYT13, RPL7A, STOM, RERG, ARHGAP5, STC2, PEA15, H2AZ2, H1-2, CHD9, ITGA2, PTPRF, ENO1, LRRC15, TRIO, NAA50, F11R, LARP4, TOP2B, GASK1B, TSC22D3, TP53INP1, NOTCH3, FAM234B, CCN2, MORF4L2, CCT2, HSP90AA1, ERMP1, SELENOP, TBL1XR1, RANBP2, USP33, DHX40, TC2N, LAMC1, FUT8, EIF2S3, VPS13C, ASH1L, SLITRK6, HYOU1, UHMK1, SERINC1, PALLD, ESRP1, FLNA, TAGLN, SLC38A2, RPN2, TGFBR3, SFRP4, MMP11, CCT3, RHOB, PIEZO1, RALGAPA2, ACTB, ATP6V1C1, THSD4, RTN4, GNS, CPNE3, SERPINF1, NUCB2, GPI, HIF1A, STAT1, DSTN, SMIM14, PRDX1, ATF6, COL14A1, CCNG2, CILP, SCAMP1, TTC39A, ERBB2, PRLR, EIF4A1, TMED10, BPNT2, CAVIN1, KDM5B, PABPC1, ECE1, BNIP3L, KMT2A, H3-3B, UGCG, EFCAB14, CENPF, LYST, JMJD1C, STT3A, ZNF460, RPS23, COL6A2, SPTLC2, TMEM107, CEP350, COL11A1, HLTF, LPP, AHCYL1, RPS15A, GOLM1, GOLGB1, RRBP1, ATP6V1A, RPS19, ELAPOR1, SEMA3C, CCT5, FAM120A, SYNE1, TMEM26, RPL34, SFRP1, ZNF106, BMPR2, PCM1, SREBF1, ITGAV, RPS25, FBLN2, TRIP11, ST13, CLCN3, TOMM20, FRYL, IFI6, RPL37A, LRIG1, PDCD4, ADD3, DNAJC10, SMARCA5, RACK1, MMP2, APPL1, CCNG1, LTF, TXNDC5, TLN1, SESTD1, ACTA2, ACACA, ADGRV1, ASAH1, CEACAM6, CD74, HACD3, TPM1
